Paper: PMC9886283 (part 162 of 238)
Gene lists read by software from the paper's tables and supplementary files (Rummagene). Names were converted to human gene symbols, whatever the organism studied; row order is not kept.

Column: Table1.XLSX-target_module_dn_symbol-Unnamed_118
Caption: Click here for additional data file
Genes (2475): A4GALT AAGAB AARSD1 AATF ABCA1 ABCB4 ABCB6 ABCC5 ABCC6 ABCC9 ABCE1 ABCF3 ABCG1 ABLIM1 ABT1 ABTB2 ACACA ACAD10 ACADVL ACE ACKR4 ACOT11 ACOT9 ACSF2 ACSL5 ACTL6A ACTN3 ACTN4 ACTR1A ACTR3 ACVR1 ADAM10 ADAM30 ADAMTS6 ADAR ADCY3 ADGRE2 ADGRL4 ADH1A ADH1C ADH5 ADI1 ADISSP ADNP ADORA1 ADPGK AEN AFF4 AFG3L2 AGA AGBL5 AGFG2 AGO4 AGPAT5 AGT AHDC1 AHI1 AIFM1 AJAP1 AK1 AK2 AKAP11 AKAP7 AKR1A1 AKR1B1 AKR1C2 AKR7A3 AKT1 ALDH1A3 ALDH1L1 ALDH2 ALDH9A1 ALG3 ALG5 ALG8 ALMS1 ALOX12 ALOXE3 AMD1 AMDHD2 AMOTL2 AMPD1 ANAPC1 ANAPC10 ANAPC2 ANAPC5 ANG ANGPT2 ANK1 ANKHD1 ANKRA2 ANKRD2 ANO2 ANP32B ANTKMT ANXA3 ANXA5 ANXA6 ANXA7 AOC2 AOPEP AP1S1 AP2B1 AP4E1 AP4S1 APAF1 APEX1 APLNR APOBR APOL3 APPBP2 APPL2 APRT ARAP1 ARF1 ARF3 ARF5 ARF6 ARFIP2 ARGLU1 ARHGAP11A ARHGAP33 ARHGAP44 ARHGEF10L ARHGEF2 ARHGEF28 ARHGEF40 ARID4A ARID4B ARID5A ARID5B ARIH2 ARL2 ARL4C ARL6IP4 ARL6IP5 ARMC8 ARMCX2 ARNT ARPC1B ARPC3 ARPP19 ASB7 ASCC1 ASH2L ASPH ASS1 ASXL1 ATAD2 ATAD2B ATF4 ATG2A ATG5 ATG9A ATMIN ATOSB ATP10B ATP11B ATP13A2 ATP1B1 ATP2B3 ATP5F1C ATP5F1E ATP5IF1 ATP5MC1 ATP5MJ ATP6V0B ATP6V0E1 ATP6V0E2 ATP6V1C1 ATRNL1 AURKAIP1 AVPI1 B2M B3GAT3 B3GNT4 BABAM2 BAD BAG3 BANF1 BANP BARX2 BAZ1A BBIP1 BBLN BBS10 BCAN BCAT2 BCL7B BCL7C BCS1L BDH2 BEAN1 BECN1 BEND5 BEST1 BET1L BEX4 BICDL1 BIN1 BIN3 BIRC5 BLM BLMH BLTP2 BLVRA BMERB1 BMI1 BNC1 BNIP3L BORA BORCS6 BPHL BRAP BRD3 BRD3OS BRD4 BRD8 BRD9 BRF2 BST2 BTBD1 BTBD3 BTN3A2 BUB1 BUB1B BUB3 BUD23 BZW1 C10orf88 C10orf95 C1QA C1QBP C1R C1orf116 C2 C2CD3 C2CD5 C2orf68 C2orf72 C3orf18 C5orf15 C6 C8orf33 CA2 CACNA1C CACNA1D CACNB3 CACNB4 CACNG2 CACNG3 CACYBP CAD CALCOCO2 CAMK2A CAMK2N1 CAMK4 CAMSAP2 CAMTA2 CAP1 CAP2 CAPN10 CAPN11 CAPN2 CAPN7 CAPNS1 CAPRIN1 CAPZA2 CAPZB CARF CARM1 CASC3 CASK CASP8 CASQ2 CASS4 CAST CAT CAV1 CBFB CBL CBLB CBR1 CBX1 CBX3 CBX8 CC2D1A CCDC102B CCDC121 CCDC177 CCDC181 CCDC186 CCDC57 CCDC59 CCDC85B CCDC86 CCDC93 CCIN CCL21 CCN5 CCNA2 CCNB1 CCNB1IP1 CCNB2 CCNF CCNG1 CCR7 CCRL2 CCS CCT4 CCT5 CCT6A CCT7 CD164 CD247 CD2BP2 CD320 CD36 CD4 CD59 CDC123 CDC20 CDC25A CDC25B CDC37 CDC42BPA CDC42EP4 CDC6 CDCA3 CDCA4 CDCA8 CDH4 CDH9 CDIP1 CDK1 CDK10 CDK19 CDK2 CDK20 CDK3 CDK4 CDK5R2 CDK5RAP2 CDK5RAP3 CDK7 CDKL3 CDKN2D CDKN3 CDON CEACAM1 CEACAM6 CELF3 CELSR3 CEMIP2 CENPF CENPI CENPU CEP112 CEP170B CEP295 CEP63 CEP70 CEP85 CEP97 CERS2 CFAP44 CGRRF1 CHAC1 CHD3 CHD5 CHGA CHM CHMP1B CHMP4A CHPT1 CHST15 CHSY1 CIAO3 CISD1 CIT CITED2 CIZ1 CKAP5 CKMT2 CKS1B CKS2 CLASRP CLDN5 CLEC5A CLIC1 CLIC3 CLIC4 CLIP3 CLN6 CLN8 CLPTM1 CLSTN1 CLTB CLTC CMA1 CMKLR1 CNIH1 CNKSR1 CNKSR2 CNNM1 CNNM2 CNOT6 CNOT7 CNOT9 CNP CNTN2 CNTNAP1 COA1 COA3 COASY COBL COCH COIL COL18A1 COLEC12 COLQ COMMD4 COPB1 COPB2 COPS4 COPS7A COPZ1 COPZ2 COQ10B COQ9 CORIN CORO1A CORO1C CORO2A COTL1 COX11 COX15 COX17 COX4I1 COX6B1 COX7A2 COX7C COX8A CPA3 CPD CPEB1 CPM CPNE1 CPNE6 CPSF1 CPSF6 CR2 CRABP1 CRADD CRAT CREB1 CREG1 CRHR1 CRISPLD2 CRLF1 CRTAP CRTC1 CRY1 CS CSF2RA CSNK1A1 CSNK1G1 CTDNEP1 CTNNBIP1 CTNND1 CTPS1 CTPS2 CTR9 CTSA CTSB CTSH CTSZ CUEDC1 CUEDC2 CUL2 CUL7 CUTA CWC25 CWF19L1 CWH43 CX3CR1 CXCL5 CXCR3 CXXC1 CXXC4 CYB5A CYB5R3 CYCS CYP2D6 CYP2J2 CYP3A4 CYP4F11 CYP51A1 CYTH1 CYTH3 CYTH4 DAB2 DAD1 DAG1 DAGLA DALRD3 DAP3 DARS1 DAZAP1 DBF4 DCHS1 DCLK2 DCPS DCUN1D1 DCXR DDA1 DDAH1 DDB1 DDB2 DDR2 DDRGK1 DDX1 DDX24 DDX25 DDX31 DDX39A DDX49 DDX5 DDX50 DDX56 DENND2B DENND4B DEPDC5 DEPP1 DERA DERL2 DET1 DEXI DGAT1 DGCR8 DGLUCY DHDDS DHFR DHRS1 DHRS12 DHX15 DHX34 DHX8 DIAPH1 DIAPH2 DIMT1 DIP2C DIPK1A DKC1 DLD DLG2 DLGAP1 DLGAP5 DMAC2 DNAAF2 DNAAF5 DNAH6 DNAH7 DNAJA3 DNAJB1 DNAJC15 DNAJC28 DNAJC3 DNAJC8 DNAJC9 DNALI1 DNM1 DNMT1 DNMT3A DOC2A DOCK4 DOCK9 DOHH DOLPP1 DONSON DOP1A DPF1 DPH2 DPH5 DPYD DRAP1 DRC9 DSC3 DSCC1 DSE DSN1 DTYMK DUS1L DUSP11 DUSP3 DUSP5 DUSP8 DYNC1H1 DYNC1I1 DYNC1LI1 DYNLT3 DYRK1A DYRK1B DZIP1 E4F1 EAPP EBAG9 EBNA1BP2 EBP ECHS1 ECI2 ECM2 ECPAS EDAR EDF1 EDN1 EDNRA EDNRB EEF1A1 EEF1B2 EEF1D EEF1E1 EEF2 EFCAB14 EFCC1 EFNB1 EFR3B EGFL6 EGR3 EGR4 EHD1 EIF2AK2 EIF2B1 EIF2B2 EIF3B EIF3F EIF3H EIF3K EIF4A1 EIF4A3 EIF4EBP1 EIF4H EIF5 EIPR1 ELAVL1 ELAVL2 ELAVL3 ELK1 ELK3 ELMO1 ELOVL4 ELOVL6 EMC8 EMCN EML3 EML4 EMP2 ENDOG ENG ENO1 ENOPH1 ENSA ENTPD4 ENTPD6 EPB41L2 EPB41L5 EPHA2 EPHB1 EPHX1 EPN3 EPPK1 EPS8 ERBB2 ERC1 ERCC6L ERH ERI2 ERICH1 ERLIN1 ERLIN2 ERN1 ERO1A ERO1B ERP44 ESRP1 ETFA ETFB ETFDH ETS2 EVC EXO1 EXOSC2 EXOSC4 EXOSC9 EXT1 EXT2 EXTL2 EYA3 EYA4 EZH2 EZR F3 FABP5 FADS1 FAF2 FAM107A FAM110B FAM111A FAM131B FAM149A FAM168A FAM193B FAM216A FAM222B FAM3A FAM53B FAM53C FANCI FASTKD1 FASTKD2 FAT2 FAU FBL FBLN2 FBP1 FBXL15 FBXL18 FBXL6 FBXL7 FBXO2 FBXO21 FCRL2 FDPS FEZF2 FFAR3 FGD1 FGD2 FGD6 FGF14 FGF5 FGF7 FHL2 FHL5 FHOD3 FIS1 FKBP10 FKBP1A FKBP1B FKBP3 FKBP4 FKBP9 FLAD1 FLI1 FLII FLNB FLOT2 FLT1 FOSL2 FOXC2 FOXN1 FOXN3 FOXO3 FPR3 FRAT2 FRMD4A FRMPD1 FSTL1 FSTL3 FTL FUT1 FUT8 FZD1 G0S2 G6PD GAA GABARAPL2 GABRB1 GABRD GADD45A GAGE1 GALNT11 GAR1 GASK1B GATD3 GCC2 GCH1 GCLC GCLM GDAP1L1 GDF15 GDI1 GEM GEMIN2 GET1 GET3 GFOD1 GFPT1 GFUS GGCT GGCX GGH GID8 GIN1 GINS3 GINS4 GJA1 GJA5 GJC1 GJC2 GLA GLB1 GLOD4 GLRX3 GLYR1 GMCL1 GMDS GMFB GMPR GMPS GNA12 GNA13 GNAI2 GNAQ GNB5 GNL2 GNL3L GNPAT GNPTAB GNRH1 GOLGA7 GOLIM4 GOLPH3 GOLT1B GORASP2 GOSR2 GOT1 GPATCH2L GPC5 GPNMB GPR137B GPR143 GPR157 GPR162 GPR176 GPR19 GPR20 GPR3 GPR39 GPR63 GPR85 GPRC5B GPS1 GPX3 GPX7 GRAP GRB2 GRB7 GREB1 GREM1 GRHPR GRIA4 GRIK4 GRK4 GRPEL1 GSDMB GSS GSTO1 GSTZ1 GTF2A2 GTF2F2 GTF2H4 GTF3C2 GTF3C3 GTPBP1 GTSE1 GUCY1A1 GUK1 GYG1 GYPC H1-2 H2AC13 H2AC25 H2AX H2AZ1 H2BC11 H2BC21 HABP4 HACD2 HACL2 HADH HAND2 HAPLN2 HARS1 HAT1 HAUS3 HAUS4 HAUS5 HBP1 HCCS HCFC1 HCFC2 HDAC6 HDAC7 HDDC2 HDHD3 HECA HECTD3 HES2 HGD HIC1 HIGD1B HIGD2A HIPK2 HIPK3 HJURP HK1 HLA-C HLA-DPB1 HLA-F HLTF HMGB1 HMGCR HMGCS1 HMGN2 HNRNPA1 HNRNPD HNRNPDL HNRNPF HNRNPK HNRNPU HNRNPUL1 HOXA6 HOXC10 HOXC13 HOXC6 HOXD10 HPCA HPF1 HPN HPRT1 HPSE2 HRH3 HRK HSD17B10 HSF2 HSF4 HSP90AA1 HSP90AB1 HSPA1L HSPA2 HSPA4 HSPA4L HSPA6 HSPA8 HSPB1 HSPB3 HSPBAP1 HSPBP1 HSPD1 HSPE1 HTATIP2 HTRA1 IARS1 IARS2 IBTK ICA1 ICAM2 ICAM3 ICMT ICOSLG IDI1 IDUA IER3 IFI16 IFNAR1 IFRD2 IFT20 IFT22 IFT25 IFT27 IFT56 IGF1R IGF2BP3 IGF2R IGFBP4 IGSF1 IGSF3 IGSF9B IKBKB IKZF5 IL10 IL11 IL12RB2 IL13RA1 IL18 IL36R IL6 IL7 IL7R ILK IMPA2 INHBA INPP5D INSIG1 INTS1 INTS5 IP6K2 IPCEF1 IPO13 IPPK IQCB1 IQCE IQCK IQGAP1 IQGAP2 IRAK1 IRAK4 IREB2 IRF3 IRF7 IRF9 ISCA1 ITGA6 ITGA9 ITGB1BP2 ITGB3 ITGB3BP ITGB5 ITK ITPA ITPKB ITPKC ITPR1 ITPR3 ITSN1 IZUMO4 JADE1 JCAD JHY JMJD6 JOSD1 JPT1 KANK2 KANK3 KANSL2 KAT6A KAT8 KATNBL1 KAZALD1 KAZN KBTBD4 KCNA5 KCNAB3 KCNB1 KCNC1 KCNC4 KCNH6 KCNJ16 KCNJ8 KCNK12 KCNK15 KCNMB2 KCNMB4 KCNN1 KCNV1 KCTD5 KCTD7 KCTD9 KDELR2 KDM4C KDM5B KDM6B KHDC4 KHDRBS2 KIAA0232 KIDINS220 KIF15 KIF18A KIF18B KIF1B KIF1C KIF20A KIF2C KIF4A KIFBP KIRREL1 KIT KLHL24 KLHL7 KLRF1 KPNA2 KPNA3 KPNA5 KPNB1 KRT10 KRT32 KRT76 KTN1 KYAT3 L3MBTL1 LAG3 LAMB4 LAMC1 LANCL2 LASP1 LAX1 LBR LCK LCMT1 LCOR LDHB LDOC1 LEF1 LGALS1 LGI1 LHPP LHX6 LIG1 LIG4 LIMA1 LIMD1 LIMS2 LIPE LLGL1 LMAN1 LMAN2L LMCD1 LMO3 LMTK1 LOX LPGAT1 LPP LRCH3 LRP10 LRPAP1 LRRC36 LRRC41 LRRC59 LSAMP LSM14A LSM2 LSM4 LSM5 LSM7 LSP1 LTBP3 LUC7L2 LUZP1 LY6G5C LY6G6C LY6H LYPLA1 LYRM1 LYZ MACROD1 MAG MAGED1 MAGEF1 MAK16 MAN1A2 MAN2A2 MAN2B1 MANEA MANF MAP1LC3B MAP2 MAP2K2 MAP2K3 MAP2K5 MAP2K7 MAP3K10 MAP3K6 MAP4K1 MAP4K4 MAPK7 MAPRE3 MARF1 MARK1 MAST1 MAST3 MATCAP2 MAZ MBD2 MBIP MBOAT7 MBTPS1 MCM6 MCM7 MCRS1 MCTP2 MCTS1 MDH1 MDM4 ME1 MECOM MECP2 MED14 MED21 MED24 MED25 MED28 MED7 MED9 MEGF8 MEGF9 MELK METAP1 METRN METTL25B MFAP3 MFHAS1 MGAT1 MGAT2 MGAT3 MGLL MGRN1 MGST2 MIA3 MICALL1 MICU1 MID2 MILR1 MINDY2 MIOS MKI67 MKNK1 MLEC MLF1 MLLT3 MLST8 MLX MMS19 MMUT MN1 MNAT1 MOBP MOCS1 MORC3 MOSPD1 MPC2 MPDZ MPG MPHOSPH9 MPI MPPED1 MPRIP MREG MRNIP MRPL12 MRPL16 MRPL17 MRPL18 MRPL19 MRPL23 MRPL24 MRPL28 MRPL3 MRPL35 MRPL4 MRPL42 MRPL46 MRPL57 MRPL58 MRPS11 MRPS16 MRPS18A MRPS18B MRPS2 MRPS30 MRPS33 MRPS34 MRPS35 MRPS7 MS4A2 MSH6 MSL3 MSN MT2A MTA1 MTCL2 MTDH MTERF1 MTERF3 MTG1 MTHFD2 MTHFSD MTMR3 MTMR4 MTPAP MXD1 MXRA5 MYBPH MYC MYCBP MYCL MYCT1 MYH14 MYH7B MYLIP MYO1D MYO6 MYO9B MYOF MYRIP N4BP2L1 NAA40 NAA50 NAAA NACA NACC2 NADSYN1 NAGA NAIP NAP1L1 NAT10 NAV2 NBAS NBEA NCAN NCAPD2 NCAPD3 NCAPG NCBP1 NCDN NCF2 NCF4 NCOA4 NCOR1 NDC1 NDNF NDP NDRG2 NDST3 NDUFA3 NDUFA8 NDUFC1 NDUFS2 NDUFS4 NDUFS6 NECTIN1 NEFM NEIL3 NEK2 NELFB NELFE NENF NET1 NEU3 NF2 NFASC NFATC4 NFE2L2 NFKB1 NFKBIL1 NFYB NHERF1 NHLH1 NIBAN1 NIN NIPBL NIPSNAP1 NIPSNAP3B NIT1 NIT2 NKAPD1 NKG7 NMB NME4 NME7 NOC3L NOCT NOL4 NONO NOP16 NOP56 NOSIP NOTCH2 NPDC1 NPLOC4 NPM1 NPTX2 NPY NR1D2 NR2F2 NRBF2 NRBP1 NREP NRIP1 NRL NRXN2 NRXN3 NSMF NTHL1 NTM NTSR2 NUCB2 NUCKS1 NUCLEOLIN NUDT1 NUP107 NUP153 NUP188 NUP205 NUP214 NUP37 NUP54 NUP62 NUP85 NUP88 NUSAP1 NVL NXF3 NXPH4 OARD1 OAS2 OBSL1 OCA2 OGFOD3 OGFR OGG1 OLA1 OLFML1 OLFML2A OMG OPLAH OR12D3 ORC1 ORC4 ORMDL2 OS9 OSBPL10 OSBPL8 OSBPL9 OTUD3 OTUD4 OXA1L OXSM OXSR1 P2RX4 P2RY10 P3H1 P3H3 P3H4 P4HA2 P4HB PACC1 PAF1 PAICS PAIP1 PAK1 PAK2 PAK5 PALB2 PANK3 PAQR6 PARL PARP1 PARP12 PARP2 PARP8 PAX6 PAXIP1 PBK PBX1 PBX3 PBXIP1 PC PCBD1 PCBP4 PCDHB6 PCDHGA3 PCK1 PCLAF PCMT1 PCMTD2 PCNA PCOLCE PCSK1 PCSK2 PCSK5 PCYT1B PDCD11 PDCD2 PDCD5 PDCD6 PDCD6IP PDE3B PDE6D PDE7B PDGFA PDGFB PDGFRA PDHX PDIA2 PDIA5 PDK1 PDK2 PDK3 PDLIM4 PDPN PDS5A PDZRN4 PEA15 PEBP1 PECR PEG3 PEX12 PEX3 PEX5L PFAS PFKL PGAM1 PGBD5 PGF PGK1 PGLS PGM1 PGP PGRMC1 PHACTR4 PHB1 PHB2 PHC2 PHF20L1 PHLDA1 PI4K2A PI4KA PIAS3 PIGC PIGF PIGK PIGQ PIK3C2G PIK3CA PIK3IP1 PILRA PILRB PIN1 PIP4K2A PIP4K2B PIR PJA2 PKD1 PKM PKN1 PLA2G15 PLA2G4A PLA2R1 PLAAT3 PLAG1 PLCB1 PLCE1 PLCH2 PLCL1 PLEKHA4 PLEKHA6 PLEKHH3 PLEKHM1 PLEKHO1 PLEKHO2 PLIN2 PLK1 PLK2 PLK4 PLOD3 PLP2 PLPPR1 PLXNA1 PMPCA PMPCB PNKP PNMT PNN PNO1 PNPO POF1B POFUT2 POGK POLA2 POLB POLD3 POLD4 POLDIP2 POLE2 POLI POLR2D POLR2I POLR2K POLR2L POLR3D POLRMT POMT2 POP5 POPDC3 POSTN POU3F3 PPA1 PPARA PPAT PPCDC PPCS PPFIBP1 PPIA PPIC PPIH PPL PPM1G PPP1CA PPP1CC PPP1R14B PPP1R16B PPP1R37 PPP1R3A PPP2CB PPP2R5A PPP2R5E PPP5C PPP6R2 PRC1 PRDM1 PRDM2 PRDX1 PRDX3 PRDX4 PRG4 PRICKLE3 PRIM1 PRKAA1 PRKAR2B PRKD1 PRKDC PRKX PRLR PRMT1 PRMT5 PROCR PRODH2 PRORP PROZ PRPF18 PRPF19 PRPF31 PRPF39 PRPF4 PRPF40A PRPF8 PRPS2 PRPSAP1 PRRX2 PRSS16 PRSS21 PRSS23 PRUNE1 PRUNE2 PRX PSD PSMA3 PSMA7 PSMB3 PSMB7 PSMB8 PSMC4 PSMD1 PSMD11 PSMD13 PSMD2 PSMD3 PSMD7 PSMD9 PSMG1 PSTPIP2 PTAFR PTBP1 PTBP3 PTGDR PTGES2 PTGES3 PTP4A1 PTP4A3 PTPN1 PTPN11 PTPN12 PTPN2 PTPN22 PTPN7 PTPRF PTPRK PTPRN PTPRR PTTG1 PUF60 PUM1 PUM2 PUS7 PXDC1 PXDN PYCARD PYCR1 QDPR QKI QPCT R3HCC1L RAB17 RAB20 RAB22A RAB36 RAB3D RAB3GAP1 RAB5A RAB5C RAB5IF RAB6B RABAC1 RAC3 RACGAP1 RAD23B RAD50 RAD51 RAD52 RAD54B RAE1 RALA RALGPS1 RALGPS2 RAMP1 RANBP1 RANGAP1 RAP1B RAPGEF3 RARG RARRES2 RASAL1 RASGRP3 RASL10A RASL12 RB1 RB1CC1 RBBP4 RBCK1 RBM14 RBM15B RBM26 RBM3 RBM34 RBM6 RBM8A RBMS1 RBMS2 RCAN3 RCC1 RCN1 RECQL4 REEP4 REEP5 RER1 REST RETREG2 RETREG3 REV3L REXO4 RFC2 RFC3 RFC4 RFTN1 RFX2 RGCC RGS6 RHOA RHOB RHOC RHOF RIBC2 RIC8B RIMBP2 RIOK3 RITA1 RLN2 RMC1 RMDN3 RMI1 RNASEH1 RNASEH2A RNF114 RNF115 RNF130 RNF19B RNF41 RNF8 RNFT2 RNGTT RNH1 RNMT RNPS1 ROCK2 RPA1 RPA3 RPIA RPL10A RPL13 RPL15 RPL22 RPL23A RPL24 RPL26 RPL27 RPL27A RPL29 RPL30 RPL34 RPL35A RPL36 RPL37 RPL37A RPL41 RPL7A RPLP0 RPLP1 RPN1 RPP30 RPS12 RPS13 RPS14 RPS16 RPS2 RPS21 RPS24 RPS25 RPS27 RPS27A RPS27L RPS29 RPS3 RPS3A RPS4X RPS4Y1 RPS5 RPS6 RPS8 RPSA RRAS RRP15 RRP1B RRP8 RRS1 RSAD1 RSBN1 RSF1 RSRC1 RSRC2 RTF2 RTN2 RTN3 RUNDC3B RUVBL1 RUVBL2 RYR2 S100A4 S100A6 SAC3D1 SACM1L SACS SAE1 SAMD4A SAMD9 SAP130 SAR1A SARAF SART3 SAV1 SAYSD1 SCAMP3 SCAMP5 SCAND1 SCARF1 SCGB1D2 SCLY SCML1 SCN3B SCN7A SCNN1A SCNN1D SCRIB SCYL3 SDC2 SDC3 SDF2 SDHB SDR39U1 SEC11A SEC14L2 SEC23A SEC24A SEC61G SEC62 SEC63 SELENOW SELPLG SEPHS1 SERGEF SERINC3 SERPINA1 SERPINB6 SERPINE2 SERTAD3 SF3A1 SF3A2 SF3B1 SFI1 SFPQ SFRP5 SFXN1 SFXN3 SGCB SGCE SGF29 SGTA SH3BP2 SH3BP5 SH3GL1 SH3GL2 SH3YL1 SHB SHLD2 SHQ1 SHTN1 SIGLEC8 SIGLEC9 SIN3B SIRT4 SIT1 SIVA1 SKA1 SKAP2 SKIC8 SLBP SLC12A6 SLC13A3 SLC14A2 SLC15A1 SLC15A2 SLC16A10 SLC16A2 SLC16A5 SLC19A1 SLC19A2 SLC1A2 SLC1A5 SLC25A10 SLC25A11 SLC25A20 SLC25A4 SLC25A46 SLC25A5 SLC25A6 SLC27A6 SLC2A11 SLC2A4RG SLC35B1 SLC35E3 SLC37A4 SLC38A1 SLC38A2 SLC47A1 SLC49A3 SLC52A2 SLC68A1 SLC6A13 SLC6A9 SLC7A1 SLC7A4 SLC8A1 SLC8A2 SLC9A2 SLCO2B1 SLCO3A1 SLCO4A1 SLK SLPI SMARCA2 SMARCA4 SMARCA5 SMARCAL1 SMARCB1 SMARCD2 SMARCE1 SMC2 SMC4 SMC6 SMG1 SMG6 SMIM7 SMO SMPD1 SMPX SMS SMTN SMYD5 SNAI2 SNCAIP SNF8 SNRNP200 SNRNP25 SNRPA1 SNRPB2 SNRPG SNRPN SNX16 SNX24 SNX27 SNX7 SOBP SOCS5 SOD2 SORBS2 SOX15 SOX21 SOX4 SOX9 SP110 SPAG5 SPARC SPATA20 SPC25 SPCS1 SPDEF SPDL1 SPEN SPINT1 SPOCK1 SPOP SPRED2 SPTBN1 SPTBN4 SPTBN5 SQSTM1 SRBD1 SRCAP SRM SRP54 SRPRB SRR SRRM1 SRRT SRSF3 SRSF6 SRSF7 SS18L1 SS18L2 SSB SSBP2 SSBP3 SSR1 SSR2 SSRP1 SSX7 ST13 ST6GAL1 ST8SIA3 STAG3 STAMBP STARD5 STAT2 STAT5B STEAP3 STIL STK17A STK25 STK4 STMN1 STOML2 STUB1 STX4 STXBP2 STXBP5L STXBP6 STYK1 SUB1 SUGCT SUGP2 SULT1B1 SUMO3 SUN2 SUPT16H SUPV3L1 SURF1 SUV39H1 SUZ12 SYNCRIP SYNE2 SYNGR2 SYNPO SYPL1 SYT5 TAB2 TAF1 TAF10 TAF12 TAF1A TAF1B TAF6L TAF9B TANK TAOK2 TAOK3 TAP2 TARS1 TAS2R16 TASOR TAX1BP3 TBC1D1 TBC1D10B TBC1D12 TBC1D17 TBC1D4 TBC1D8 TBCA TBL1X TBL3 TBP TBPL1 TBX5 TCEAL2 TCEAL4 TCERG1 TCF12 TCF21 TCF25 TCF7L1 TCF7L2 TCIM TCIRG1 TDG TDP1 TECR TEDC2 TEFM TEKT2 TENT4A TENT5A TERF1 TERF2IP TFB2M TFDP1 TFF3 TGFB2 TGFBR2 TGOLN2 THAP1 THAP11 THBD THBS4 THEM6 THG1L THUMPD1 THY1 TIA1 TICAM1 TIMM10 TIMM13 TIMM17A TIMM17B TIMM9 TIPARP TIPIN TIPRL TJP3 TK1 TKT TLCD3A TLE1 TLE2 TLE5 TLK1 TLR7 TM4SF1 TM4SF5 TM9SF3 TM9SF4 TMA16 TMCO1 TMED10 TMED3 TMEM106C TMEM109 TMEM123 TMEM147 TMEM14A TMEM160 TMEM176B TMEM183A TMEM185B TMEM35A TMEM39B TMEM40 TMEM50A TMEM59 TMEM70 TMEM97 TMLHE TMPO TMPRSS4 TMSB10 TMX1 TNFAIP2 TNFRSF10B TNFRSF10D TNFRSF12A TNFRSF17 TNFRSF1B TNFRSF21 TNFRSF25 TNIP1 TNK1 TNMD TNNT1 TNNT3 TOB2 TOM1L1 TOM1L2 TOMM20 TOMM34 TOP1 TOP2A TOP2B TOP3A TOP3B TOP6BL TOPBP1 TOR1A TOR1AIP1 TP53 TP63 TPD52L1 TPGS2 TPI1 TPM1 TPMT TPO TPRA1 TPX2 TRA2A TRAPPC13 TRAPPC3 TRDMT1 TRIAP1 TRIM13 TRIM14 TRIM15 TRIM28 TRIM46 TRIM66 TRIP10 TRIP11 TRIP12 TRIP13 TRIP4 TRIP6 TRMT1 TRMT11 TRMT13 TROAP TRPC1 TRPC6 TRPM1 TRPM4 TSC2 TSEN34 TSLIG2 TSNAXIP1 TSPAN15 TSPAN2 TSPAN3 TSPAN4 TSPAN6 TSR1 TSR2 TST TTC1 TTC12 TTC13 TTC28 TTC4 TTK TTLL1 TUBA1A TUBA4A TUBB TUBB3 TUBB4A TUBGCP3 TULP4 TUT7 TXN2 TXNDC9 TXNL4A TXNRD1 TYMS TYW2 U2SURP UAP1 UBA52 UBA7 UBAP2L UBE2A UBE2C UBE2D3 UBE2E1 UBE2G1 UBE2S UBE3C UBE4B UBIAD1 UBP1 UBR4 UBTF UBXN2B UCK2 UCN UFL1 UFM1 UGDH UGT8 UNC119B UNC45A UNC5C UNC93A UNG UPB1 UQCR10 UQCRC1 URB1 UROD UROS USF2 USO1 USP1 USP12 USP19 USP21 USP22 USP25 USP27X UST UTP11 UTP18 UTP3 UTRN UXS1 UXT VAC14 VAMP4 VARS1 VAT1 VCP VDAC1 VDAC2 VDAC3 VEGFA VEGFC VGLL4 VHL VOPP1 VPS11 VPS16 VPS26A VPS26C VPS33A VPS35L VPS37C VPS51 VPS9D1 VRK1 VRK3 VTI1B VTN WARS2 WASHC4 WASHC5 WBP1L WDR1 WDR11 WDR12 WDR18 WDR25 WDR26 WDR3 WDR74 WDR82 WDR91 WDTC1 WLS WNT4 WSB1 XAB2 XBP1 XCL1 XDH XPO1 XPO6 XRCC1 XRCC5 XYLT2 YAF2 YBX3 YIPF3 YKT6 YLPM1 YME1L1 YOD1 YPEL5 YRDC YTHDC1 YWHAZ YY1 ZBP1 ZBTB14 ZBTB39 ZBTB6 ZBTB7B ZC3H11A ZC3H4 ZC3H7A ZCCHC10 ZEB2 ZFHX2 ZFHX3 ZFP2 ZFP30 ZFP36L1 ZFP64 ZFP69B ZHX2 ZKSCAN4 ZMIZ2 ZMYM1 ZMYM4 ZNF10 ZNF117 ZNF124 ZNF132 ZNF148 ZNF16 ZNF175 ZNF215 ZNF226 ZNF234 ZNF250 ZNF264 ZNF304 ZNF34 ZNF354A ZNF384 ZNF391 ZNF395 ZNF423 ZNF426 ZNF484 ZNF500 ZNF532 ZNF562 ZNF576 ZNF606 ZNF609 ZNF654 ZNF669 ZNF706 ZNF79 ZNF821 ZNF93 ZNHIT1 ZPR1 ZSCAN18 ZSCAN5A ZSWIM8 ZWINT
